Paper: PMC9117819
Gene lists read by software from the paper's tables and supplementary files (Rummagene). Names were converted to human gene symbols, whatever the organism studied; row order is not kept.

Column: main.nxml--mRNA
Caption: qRT-PCR was performed as described previously.**2**  Information on Primers (Human) Used in This Studyβ-actinTNF-αIL1βIL6MCP-1SCD1SREBP2ACC1FASNATGLHSLMGLCD36PLIN1FATP1FATP4FATP5
Genes (12): FASN PNPLA2 SLC27A1 IL6 LIPE CCL2 PLIN1 SCD SLC27A4 SLC27A5 CD36 SREBF2
